Paper: PMC7360047
Source: Rummagene, which extracts columns of genes from supplementary tables. Genes are given as human symbols even where the study used another organism, and not in the table's order.

Column: pone.0235904.s001.docx-0-Protein
Caption: cysteine- and glycine-rich protein 1 (CSRP1), and plectin were overexpressed in the LN+ group (**S1 Table**)  Fold change and significance for the candidate proteins.Fold change and significance for 9 proteins selected on the volcano plot. AGR3, anterior gradient 3, protein disulfide isomerase family member; DEF3, α-defensin 3; MYH14, myosin heavy chain 14; ABHD14B, abhydrolase domain containing 14B; FTL, ferritin light chain; TPM1, α-tropomyosin; CSRP1, cysteine- and glycine-rich protein 1.(DOCX)  Click here for additional data file
Genes (6): ABHD14B, AGR3, CSRP1, FTL, MYH14, TPM1
